Paper: PMC9388600
Gene lists read by software from the paper's tables and supplementary files (Rummagene). Names were converted to human gene symbols, whatever the organism studied; row order is not kept.

Column: 41598_2022_Article_17860.nxml--Gene
Caption: significantly decreased following Gimeracil exposure in both the presence and absence of FFAs (Table **1**)  Validation of RNAseq differentially expressed genes through quantitative PCRFold changeFASN502004000G0S2HMGCS1HSD17B13MID1IP1PNPLA3TXNIP
Genes (7): FASN, G0S2, HMGCS1, HSD17B13, MID1IP1, PNPLA3, TXNIP
